Paper: PMC9964558
Gene lists read by software from the paper's tables and supplementary files (Rummagene). Names were converted to human gene symbols, whatever the organism studied; row order is not kept.

Column: ijms-24-03594.nxml--ID
Caption: and FOS (PDB ID: 1A02). The binding scores were obtained from the docking analysis (**Table 2**)  The docking scores (kcal/mol) of the active compounds and key targets. The red color has the stronger binding ability than the green color, and the darker color indicates the stronger binding ability than the light colorTargetAKT1IL6TNFTP53JUNHIF1APTGS2VEGFAESR1FOS
Genes (10): AKT1 ESR1 FOS HIF1A IL6 JUN PTGS2 TNF TP53 VEGFA
